Paper: PMC6547541 (part 13 of 20)
Source: Rummagene, which extracts columns of genes from supplementary tables. Genes are given as human symbols even where the study used another organism, and not in the table's order.

Column: 13059_2019_1713_MOESM2_ESM.xlsx-Clo_DN-Unnamed_26
Caption: regulatory changes that are invisible to current analytical approaches. Thus, we generated healthy and T**2**  MSigDB enrichments for gene sets with altered centrality. (XLSX 14300 kb)
Genes (154): RPL22L1, SH3BP5L, HNRNPUL1, MPP7, TLNRD1, PRKDC, NOL6, SNRPA, TTLL12, ZFHX3, NAA10, TTLL5, TMEM82, POLD1, ZNF524, SCAF1, RPL39, GFUS, GFER, TP53I11, HM13, TTC31, SEMA4B, GAK, SLC25A19, DUS3L, TP53INP1, RNPEPL1, NOM1, RNF144A, ENGASE, PBX1, TRIB2, PIGO, POLR3H, STOX1, ITPKA, IREB2, GSTM1, HAMP, TMEM63B, TAF1C, MEN1, IRAK1, POLR2H, PPP1R16A, TCERG1, MCAT, RFT1, SARS2, NOP14, ITPRID2, WDR13, GNPTAB, PMM2, SMPDL3B, MUC3A, MPV17L, RPS6KA4, ZNF598, RB1CC1, OTUD7B, CCNE1, SP1, MRTFA, OTC, ZMIZ2, MKNK2, SEMA4G, PTPA, TRIM62, MCCC2, TICAM1, WIPF2, TMEM129, STX5, MAPKAPK3, SPRY1, MBD6, MMACHC, DDX6, SHPK, TBC1D13, NEK3, POLR2A, NUDT22, KDM2A, SNRNP70, SLC31A1, SPAG9, NDST1, PTK2B, MAGOH, RLIM, U2AF2, TAF8, MED25, NME2, TRIM36, SLC4A2, OSBPL7, UBXN8, DENND2B, SETMAR, NPAS2, SPRED2, GOLIM4, RIPOR1, SEC24B, WDR93, NUP85, DHX34, SLC35E1, HCFC1, SAMHD1, TOMM40L, MBTD1, ZBTB16, SLC39A7, SYVN1, HIRA, TMEM201, MGLL, RANBP10, SRCAP, RAPGEF1, IL17RE, PGPEP1, TOMM40, NCOA2, NET1, PRCC, SCRIB, LTBR, PARP10, MAPK7, EDEM2, RPS6KB2, IRF7, ORC1, MTA2, SLC2A8, ZNF362, INPPL1, RPS2, NCAPD2, RBPJ, ZFAND3, RASL11A, SLC25A30, PDSS2, TMEM223, PTDSS2, ZNF384

Column: 13059_2019_1713_MOESM2_ESM.xlsx-Clo_DN-Unnamed_27
Caption: regulatory changes that are invisible to current analytical approaches. Thus, we generated healthy and T**2**  MSigDB enrichments for gene sets with altered centrality. (XLSX 14300 kb)
Genes (149): MAD1L1, PIP5K1C, FBRS, CTDSP1, TRIM8, OPLAH, TAF1D, NUDT22, ZMIZ2, SPRED2, SHPK, OTUD7B, USP42, SEC24B, H1-2, PBX1, DELE1, IRAK1, RPS6KA4, SNRPA, NET1, RNPEPL1, RNF144A, MEN1, WIZ, ITPKA, PABPC4, VHL, TRIM36, PMM2, MTA2, SEMA4B, NADK, DENND2B, UBXN8, ITPRID2, ZNF384, MCM7, NCOA2, EXOSC5, MRI1, MGLL, NOXA1, TRIB2, TOMM40L, JAG2, PTK2B, NUP85, NOL6, NEK3, ORC1, NCAPD2, MPP7, SULT1A1, IREB2, SEMA4G, PRCC, ZBTB16, SETMAR, STIM1, GOLIM4, H1-0, MAPKAPK3, ZBTB7A, FBP1, RPS2, KHSRP, PORCN, POLR2A, MCU, NDST1, MCCC2, SLC25A16, ZFHX3, MRTFA, TCF19, MYBBP1A, TTLL5, VARS2, HCFC1, EEF2K, MUC3A, PPRC1, MUC4, SP1, SLC25A15, RAPGEF1, STOX1, RPUSD1, STX5, TBC1D13, ORMDL3, U2AF2, SLC2A8, PDSS2, PCNX3, MBD2, RPL39, TFE3, SYMPK, NAA60, TTLL12, MGRN1, MMACHC, SAMHD1, ZNF629, SARS2, SH3BP5L, SHKBP1, ZNF664, TICAM1, MAPK7, OCEL1, MAP2K3, TMEM129, MCM3AP, OTC, ULBP2, SMPDL3B, RB1CC1, SLC31A1, SYVN1, TP53INP1, GTF2H4, TMEM201, GSTM4, POLR2H, SRCAP, PTPA, SLC39A7, SLC4A2, NOM1, PRKDC, ZNF326, WDR13, SETD1B, SPTY2D1, SNRNP70, SPAG9, SPRY1, DHX37, ZNF710, WIPF2, HES6, TOMM40, TAF8, DHX34, LTBR, RBPJ

Column: 13059_2019_1713_MOESM2_ESM.xlsx-Clo_DN-Unnamed_28
Caption: regulatory changes that are invisible to current analytical approaches. Thus, we generated healthy and T**2**  MSigDB enrichments for gene sets with altered centrality. (XLSX 14300 kb)
Genes (141): TMEM129, SNRNP70, ORC1, PTDSS2, FBRS, MRTFA, SLC35D2, NOL6, STX5, SLC25A15, UBXN8, ZBTB16, RLIM, POLR2A, TMEM82, SLC4A2, MCAT, SLC25A16, SEMA4B, PABPC4, SPAG9, GSTM4, TFE3, PEX26, STIM1, DELE1, TP53INP1, WIZ, ZNF444, PRCC, MCU, TCF19, ZFHX3, SPRY1, OXER1, SYVN1, TRABD, MRI1, TAF1C, EDEM2, SHKBP1, NOP14, ZBTB7A, RB1CC1, JAG2, ULBP2, SNRPA, EEF2K, TRIB2, ZNF629, SPRED2, HM13, MMACHC, PRKDC, SBF1, MCM7, WIPF2, NEK3, DHX37, STOX1, TAF8, PPCDC, OTC, RPS6KA4, SARS2, MLLT1, PGPEP1, RPL39, SEMA4G, MAPK7, MAGOH, GPRC5C, IRF7, MKNK2, LTBR, MAD1L1, TICAM1, PDCD11, MRPS16, OPLAH, TOMM40L, WIPI2, OTUD7B, ZNF362, NIPAL2, REXO1, SEC24B, TXNRD2, VARS2, MTA2, MAP2K3, MGLL, MEN1, NDST1, TRIM62, SRCAP, SLC31A1, VHL, SETMAR, ORMDL3, TRIM36, HCFC1, PTK2B, TAF1D, GSTM1, MUC4, RBPJ, POLR2H, DAGLA, PTPA, TOMM40, PLEC, SETD1B, SLC39A7, PARP10, RPS2, NACC1, RPIA, PBX1, RAPGEF1, PIP5K1C, RNF144A, FYRD1, WDR13, SMPDL3B, SH3BP5L, DENND2B, NME2, TLNRD1, MYBBP1A, ITPRID2, HIRA, EIF2AK4, TCERG1, U2AF2, TBCD, SP1, TMEM134, TTLL12, NCAPD2, KHSRP

Column: 13059_2019_1713_MOESM2_ESM.xlsx-Clo_DN-Unnamed_29
Caption: regulatory changes that are invisible to current analytical approaches. Thus, we generated healthy and T**2**  MSigDB enrichments for gene sets with altered centrality. (XLSX 14300 kb)
Genes (123): SULT1A1, MRI1, RB1CC1, TFE3, U2AF2, SEMA4G, TP53INP1, KDM2A, FZD2, TRIB2, SLC31A1, SPRED2, LANCL2, SYVN1, TICAM1, MAPKAPK3, SETMAR, ZNF664, WIZ, SCRIB, POLR2H, MEN1, PIP5K1C, RFT1, ZFHX3, STOX1, UBXN8, PHRF1, RLIM, NAA10, NME2, NCOA2, MPP7, MBD2, MCCC2, DDA1, SNRNP70, SYMPK, RNPEPL1, SLC25A19, NET1, VHL, SLC25A16, HEXD, SAMHD1, OTC, SPTY2D1, USP42, TAF1C, NUP85, MTA2, MAPK7, WIPI2, PTDSS2, ZNF768, POLR3H, LTBR, ZNF629, SP1, TAF8, ULBP2, RPS6KA4, PGPEP1, EXOSC5, TRIM8, ZNF326, RPS2, ZSCAN5A, TCERG1, NOP14, ITPRID2, ZNF362, FYRD1, SPRY1, PRCC, SRCAP, EIF2AK4, HNRNPUL1, OPLAH, STIM1, ZMIZ2, MRPS16, NAA60, KLHL18, MLXIP, PPCDC, ZBTB7A, SPAG9, NADK, PROSER1, PBX1, ZBTB16, TAF1D, TMEM129, RPL39, PABPC4, MYBBP1A, EEF2K, TCFL5, ZNF444, RAPGEF1, MAP2K3, SPSB3, PLEC, TOMM40, ORC1, MTR, PPRC1, TBC1D13, GSTM4, ORMDL3, RPS6KB2, PDCD11, SLC35E1, H1-2, PTK2B, TTC23, TTLL5, PRKDC, MCAT, RBPJ, H1-0, SLC2A8

Column: 13059_2019_1713_MOESM2_ESM.xlsx-Clo_DN-Unnamed_30
Caption: regulatory changes that are invisible to current analytical approaches. Thus, we generated healthy and T**2**  MSigDB enrichments for gene sets with altered centrality. (XLSX 14300 kb)
Genes (120): RPIA, PDSS2, SULT1A1, TICAM1, PCNX3, TP53INP1, MAPKAPK3, NPAS2, TOMM40, TOMM40L, ITPRID2, SPRY1, ORC1, RBPJ, NADK, PEX26, RPS6KB2, MBD2, MTR, VHL, SHKBP1, ZBTB16, FYRD1, H1-0, TCERG1, NET1, PTK2B, PIP5K1C, SLC4A2, SPAG9, MLXIP, POLR2H, OTUD7B, SLC2A8, PLEC, SMPDL3B, SEC24B, WIPF2, DENND2B, NDST1, U2AF2, TMEM201, PTPA, RPS6KA4, USP42, TBCD, HES6, TBC1D13, MRPS16, SRCAP, ZNF524, VARS2, SNRNP70, TAF8, TRIM36, SPRED2, GANAB, SPTY2D1, PPCDC, RNF167, MRTFA, TLCD2, SETMAR, STOX1, ZNF362, MBD6, TFE3, NCOA2, E2F1, NAA60, POLR2A, SH3BP5L, MYBBP1A, SP1, NIPAL2, EIF2AK4, HM13, MAPK7, TRABD, ZFHX3, STX5, MGLL, ZBTB7A, SCRIB, TRIM62, ZNF444, MCCC2, ULBP2, FBP1, NME2, SLC25A19, SLC25A30, WIPI2, UBXN8, NCAPD2, RNF144A, NAA10, PROSER1, MCAT, OTC, ITPKA, RANBP10, NEK3, GET4, MCM7, ZNF384, HNRNPUL1, ZMIZ2, PRKDC, MAGOH, SYVN1, SARS2, UTP14A, SYMPK, OR2A7, PARP10, TRIB2, JMJD8, SCYL1, H2AC6

Column: 13059_2019_1713_MOESM2_ESM.xlsx-Clo_DN-Unnamed_31
Caption: regulatory changes that are invisible to current analytical approaches. Thus, we generated healthy and T**2**  MSigDB enrichments for gene sets with altered centrality. (XLSX 14300 kb)
Genes (113): DENND2B, IRAK1, TMEM134, RPL39, RABEP2, ZFHX3, TAF1C, RPL22L1, SPTY2D1, TFE3, NCOA2, POLR2A, WIZ, NPAS2, RLIM, RB1CC1, NAA60, TOMM40, MEN1, MYBBP1A, PIP5K1C, SLC25A30, SCYL1, ZBTB16, UTP14A, RAPGEF1, ZNF362, SNRPA, SAMHD1, NACC1, PRKDC, TMEM82, U2AF2, PTDSS2, SEC24B, PDCD11, ZNF768, RBPJ, MED25, MPV17L, POLR2H, NADK, SYVN1, WIPI2, NME2, SCRIB, SETMAR, RPS2, TCFL5, PHRF1, SHPK, NOXA1, POLD1, SLC39A7, SPAG9, ZNF213, TTLL5, NEK3, TBC1D13, MCM7, MAPKAPK3, EEF2K, SHKBP1, GSTM1, PBX1, OSBPL7, FYRD1, ZNF837, NOM1, H1-0, VARS2, NAA10, SRCAP, TAF8, TMEM129, MBD2, GAK, SPRY1, GFUS, HIRA, PGAP3, POLR3H, ZNF326, PCSK7, MMACHC, USP42, ZNF384, NDST1, HNRNPUL1, ZBTB7A, SULT1A1, MCM3AP, WDR13, ZNF524, VHL, TMEM63B, TCF19, INPPL1, LANCL2, MCU, STX5, TCERG1, SLC66A2, SLC25A15, FBP1, TRIB2, PTK2B, LTBR, TRIM8, WIPF2, KHSRP, NOC4L, TP53INP1

Column: 13059_2019_1713_MOESM2_ESM.xlsx-Clo_DN-Unnamed_32
Caption: regulatory changes that are invisible to current analytical approaches. Thus, we generated healthy and T**2**  MSigDB enrichments for gene sets with altered centrality. (XLSX 14300 kb)
Genes (99): PABPC4, VHL, TRIB2, WDR13, TCF19, TICAM1, NME2, RPS2, PORCN, NOC4L, ORC1, SETD1B, SHKBP1, ZNF384, MEN1, POLR2H, MAP2K3, DENND2B, SLC2A8, IREB2, PTK2B, RANBP10, TBC1D13, GATC, H1-2, SYMPK, SHPK, SEMA4B, PBX1, SLC25A16, TMEM129, NCAPD2, ZNF609, POLR2A, ZBTB16, ZNF362, ZNF768, RB1CC1, ZFAND3, MRI1, RAPGEF1, RASL11A, IRAK1, RBPJ, TBCD, PRKDC, UBXN8, ZNF710, NDST1, NACC1, TOMM40L, TRIM36, SNRPA, PARP10, STX5, MAGOH, PIP5K1C, U2AF2, GAK, TOMM40, SLC25A19, RNF144A, WIPI2, SAMHD1, SARS2, ZFHX3, RPUSD1, RPS6KA4, RPL22L1, PMM2, OTC, ERF, ZBTB7A, STOX1, SP1, MKNK2, TFE3, MYBBP1A, VARS2, SPAG9, SLC25A30, ITPKA, TTLL12, NUP85, TCFL5, MBD2, RPL39, OCEL1, GSTM4, WIPF2, SPRED2, MCCC2, STIM1, SPAG17, PTPA, MLXIP, RPIA, MCU, SETMAR

Column: 13059_2019_1713_MOESM2_ESM.xlsx-Clo_DN-Unnamed_33
Caption: regulatory changes that are invisible to current analytical approaches. Thus, we generated healthy and T**2**  MSigDB enrichments for gene sets with altered centrality. (XLSX 14300 kb)
Genes (95): NET1, JOSD1, TMEM129, NADK, RAPGEF1, IRAK1, SLC2A8, SYVN1, SEMA4B, ZNF384, FBP1, ZFHX3, MTA2, PBX1, SPTY2D1, ZNF768, MLLT1, SLC35D2, MTR, ZBTB16, POLR3H, PCSK7, PEX26, MCM7, STX5, SPRY1, HNRNPUL1, TFE3, TOMM40L, PIGO, OTC, SEMA4G, MAPK7, PROSER1, H1-0, TRIM62, TRIB2, TAF1D, RPL39, OSBPL7, RNF144A, MCCC2, USP42, SEC24B, RASL11A, PIP5K1C, POLR2H, SAMHD1, TICAM1, ZFAND3, TCERG1, POLD1, NCOA2, UBXN8, SETD1B, TMEM201, PDSS2, SLC31A1, KDM2A, RB1CC1, RPS6KA4, STOX1, NOL6, OTUD7B, MIDN, ZNF440, TOMM40, GATC, SETMAR, ZNF362, MMACHC, PTPA, STIM1, SLC25A19, RPS6KB2, PTK2B, NME2, SPAG9, TBCD, FYRD1, SYMPK, ZNF664, NEK3, PRKDC, MRTFA, TTC23, RPS2, SLC25A16, IRF7, RBPJ, SMPDL3B, SCAF1, SH3BP5L, TTLL5, SPRED2

Column: 13059_2019_1713_MOESM2_ESM.xlsx-Clo_DN-Unnamed_34
Caption: regulatory changes that are invisible to current analytical approaches. Thus, we generated healthy and T**2**  MSigDB enrichments for gene sets with altered centrality. (XLSX 14300 kb)
Genes (82): MIDN, NOM1, TTLL5, PTK2B, MLXIP, SULT1A1, RPS6KA4, ZNF837, SNRPA, RPS6KB2, RAPGEF1, DENND2B, SLC25A16, STIM1, SRCAP, MGLL, MEN1, SEC24B, RBPJ, MPV17L, SLC25A30, TXNRD2, ZBTB16, TOMM40L, SEMA4G, TAF8, TRABD, POLD1, IREB2, ZNF710, MLLT1, RB1CC1, U2AF2, SCRIB, KHSRP, KDM2A, NOP14, FYRD1, SYVN1, NADK, TP53INP1, PDSS2, POLR2A, ZNF664, KBTBD12, SNRNP70, SH3BP5L, RPUSD1, MYBBP1A, NUP85, SPAG9, MED25, LANCL2, PIP5K1C, NME2, TRIM8, SETMAR, SEMA4B, NEK3, ZNF768, TCF19, SPRY1, SLC39A7, TBC1D13, SPRED2, HM13, TOMM40, PBX1, ZNF213, RPS2, SHKBP1, GANAB, TRIM62, ITPKA, PRKDC, IRAK1, NDST1, ZFHX3, PGAP3, TICAM1, TRIB2, OPLAH

Column: 13059_2019_1713_MOESM2_ESM.xlsx-Clo_DN-Unnamed_35
Caption: regulatory changes that are invisible to current analytical approaches. Thus, we generated healthy and T**2**  MSigDB enrichments for gene sets with altered centrality. (XLSX 14300 kb)
Genes (80): WIPF2, ZFHX3, NET1, SBF1, NADK, TCERG1, ORC1, ZNF609, U2AF2, FYRD1, RPS6KB2, RNF144A, ZNF444, LANCL2, SAMHD1, SYVN1, POLD1, SCYL1, KHSRP, TRIM8, TMEM129, DELE1, RASL11A, MTG1, MRTFA, NPAS2, SEMA4B, PTPA, SLC31A1, SCAF1, TBCD, PDSS2, NOP14, TP53INP1, TAF1D, OSBPL7, TOMM40L, TBC1D13, NDST1, NACC1, ITPKA, POLR2H, OTC, SPRED2, POLR2A, STOX1, SEMA4G, SETMAR, TRIM62, ZMIZ2, TP53I11, TXNRD2, ZNF768, RAPGEF1, PPRC1, STIM1, PTK2B, MAPK7, ORMDL3, OXER1, MTA2, SPAG9, KLHL18, RBPJ, RPUSD1, SLC39A7, RB1CC1, ZNF837, SNRPA, UTP14A, SHPK, MRPS16, SMPDL3B, NEK3, GGA3, SP1, PARP10, TAF8, ZFAND3, ZBTB16

Column: 13059_2019_1713_MOESM2_ESM.xlsx-Clo_DN-Unnamed_36
Caption: regulatory changes that are invisible to current analytical approaches. Thus, we generated healthy and T**2**  MSigDB enrichments for gene sets with altered centrality. (XLSX 14300 kb)
Genes (68): TP53INP1, MTG1, ULBP2, MAGOH, SEC24B, SP1, ZC3H7B, SLC31A1, PDCD11, STOX1, ZNF629, FYRD1, ZFHX3, TTLL5, PTPA, ZNF524, PGAP3, SPRY1, RBPJ, TBC1D13, PABPC4, PRKDC, OTC, SLC25A19, TOMM40, MMACHC, POLR2A, PTK2B, SPTY2D1, TRIM8, RB1CC1, MBD2, SPRED2, TMEM129, LTBR, MCM7, MTR, NCOA2, VARS2, SCRIB, SEMA4G, SYMPK, NME2, TICAM1, SHPK, SPAG9, TAF8, UBXN8, SHKBP1, TRIM36, SEMA4B, TMEM134, ZNF577, SCYL1, SARS2, SH3BP5L, MAP2K3, OTUD7B, PPRC1, PPP1R16A, UTP14A, RNF144A, SYVN1, SRRD, SNRNP70, H1-0, LANCL2, ZMIZ2

Column: 13059_2019_1713_MOESM2_ESM.xlsx-Clo_DN-Unnamed_37
Caption: regulatory changes that are invisible to current analytical approaches. Thus, we generated healthy and T**2**  MSigDB enrichments for gene sets with altered centrality. (XLSX 14300 kb)
Genes (66): MCM7, HNRNPUL1, MCCC2, USP42, SEC24B, TOMM40, SHPK, SNRPA, SETMAR, SEMA4G, SLC25A30, SPAG17, PGAP3, SHKBP1, ZMIZ2, SPSB3, NET1, GFUS, ZBTB16, MRPS16, STIM1, WIZ, SYVN1, DENND2B, PABPC4, MBD2, SPAG9, NME2, NOL6, TAF1D, TCFL5, SLC39A7, ZNF577, NPAS2, NDST1, REXO1, TP53I11, ZFAND3, PIGO, NUP85, MAPK7, VHL, TRIB2, ITPRID2, TAF8, SAMHD1, RPS2, STX5, MED25, PRKDC, SLC2A8, NAA10, TLNRD1, PRCC, MAP2K3, OTC, TBCD, TRIM36, SPRY1, TP53INP1, PDCD11, ZNF629, RPS6KA4, RPL39, SLC25A15, POLR2H

Column: 13059_2019_1713_MOESM2_ESM.xlsx-Clo_DN-Unnamed_38
Caption: regulatory changes that are invisible to current analytical approaches. Thus, we generated healthy and T**2**  MSigDB enrichments for gene sets with altered centrality. (XLSX 14300 kb)
Genes (64): NOC4L, SEC24B, TFE3, TBCD, SLC25A16, TICAM1, MRTFA, ZFHX3, RLIM, SNRNP70, SPSB3, SLC25A19, SLC35D2, VHL, MEN1, POLR3H, TRIM62, PCSK7, PRKDC, ZNF598, NPAS2, SPAG17, PDSS2, MGLL, TBC1D13, INPPL1, PTK2B, PIP5K1C, ZFAND3, TCF19, SPRED2, STOX1, RPS6KB2, SLC25A30, MAPK7, TMEM134, PLEC, TRABD, NOP14, TOMM40L, TRIM8, SYMPK, POLD1, TMEM63B, SEMA4B, TCERG1, ZNF768, SETD1B, OTUD7B, MAPKAPK3, SPAG9, STIM1, ZNF384, MKNK2, ZNF444, ZNF837, SLC4A2, MBD6, MCAT, SAMHD1, MUC4, PIGO, SNRPA, NCAPD2

Column: 13059_2019_1713_MOESM2_ESM.xlsx-Clo_DN-Unnamed_39
Caption: regulatory changes that are invisible to current analytical approaches. Thus, we generated healthy and T**2**  MSigDB enrichments for gene sets with altered centrality. (XLSX 14300 kb)
Genes (61): ZNF710, PIP5K1C, OTUD7B, PPCDC, SLC39A7, ZNF326, PARP10, TOMM40L, ZNF524, TP53INP1, TMEM201, DENND2B, MYBBP1A, TAF8, RPIA, TRIM8, TLCD2, TCERG1, TFE3, SEMA4G, TICAM1, SPTY2D1, MAPKAPK3, UBXN8, STIM1, TOMM40, PRKDC, POLR2A, U2AF2, ULBP2, SYVN1, MEN1, TBCD, WIPI2, MUC3A, SPAG9, SHKBP1, OTC, NOP14, TRIB2, SNRPA, RB1CC1, ZNF384, PTK2B, NOXA1, NIPAL2, TP53I11, NME2, POLD1, WIZ, ZSCAN5A, SETMAR, IREB2, RAPGEF1, SEC24B, SLC25A19, MTA2, RASL11A, RNF144A, SCYL1, MCCC2

Column: 13059_2019_1713_MOESM2_ESM.xlsx-Clo_DN-Unnamed_40
Caption: regulatory changes that are invisible to current analytical approaches. Thus, we generated healthy and T**2**  MSigDB enrichments for gene sets with altered centrality. (XLSX 14300 kb)
Genes (58): ZNF768, SCRIB, PDSS2, ZMIZ2, ZNF598, TCERG1, RAPGEF1, NOP14, PPCDC, MCCC2, DENND2B, ZNF710, UTP14A, NPAS2, STIM1, MYBBP1A, STX5, TXNRD2, OTC, TRIB2, PBX1, SPRY1, TICAM1, RBPJ, GFUS, SPTY2D1, STOX1, TP53I11, WIPI2, SLC25A30, WIPF2, SYMPK, TP53INP1, SHPK, RPL22L1, ZBTB16, RB1CC1, WIZ, MCM7, PIGO, TTLL12, ZNF609, NOC4L, TTC31, SETMAR, TLCD2, NAA10, PPRC1, PEX26, POLR2H, TRIM62, RNPEPL1, TLNRD1, UBXN8, TMEM63B, SPAG9, PTDSS2, JAG2

Column: 13059_2019_1713_MOESM2_ESM.xlsx-Clo_DN-Unnamed_41
Caption: regulatory changes that are invisible to current analytical approaches. Thus, we generated healthy and T**2**  MSigDB enrichments for gene sets with altered centrality. (XLSX 14300 kb)
Genes (50): PPRC1, TTC23, RPUSD1, STX5, TICAM1, PTDSS2, PRKDC, TFE3, POLR2A, OSBPL7, JOSD1, MKNK2, U2AF2, OTUD7B, RPS6KA4, ZSCAN5A, SLC2A8, ZFHX3, NACC1, TP53INP1, NCAPD2, MCM7, POLR2H, UTP14A, NADK, UBXN8, ZBTB16, PTK2B, NOL6, DENND2B, STIM1, SYVN1, SPAG9, VHL, ORC1, TMEM220, TRIB2, TAF1C, TRIM8, SRCAP, STOX1, RNPEPL1, ZNF440, SPTY2D1, PHRF1, TMEM129, RPIA, SLC35D2, ZNF326, RPL39

Column: 13059_2019_1713_MOESM2_ESM.xlsx-Clo_DN-Unnamed_42
Caption: regulatory changes that are invisible to current analytical approaches. Thus, we generated healthy and T**2**  MSigDB enrichments for gene sets with altered centrality. (XLSX 14300 kb)
Genes (48): RNPEPL1, POLD1, NADK, TP53INP1, ZNF664, SH3BP5L, TTC38, RPS6KA4, NCAPD2, TRIM36, ZNF768, TICAM1, NOM1, MKNK2, WDR13, POLR2H, ZFAND3, TBCD, PTDSS2, ZNF598, NCOA2, PABPC4, ZBTB16, TRIB2, SAMHD1, SPRY1, TAF1D, SYVN1, KDM2A, SARS2, SCRIB, U2AF2, RPIA, PTK2B, RPS6KB2, TAF8, PRKDC, ZBTB7A, VHL, OTUD7B, VARS2, ZNF362, PPRC1, NDST1, RPS2, TBC1D13, STX5, WIPI2

Column: 13059_2019_1713_MOESM2_ESM.xlsx-Clo_DN-Unnamed_43
Caption: regulatory changes that are invisible to current analytical approaches. Thus, we generated healthy and T**2**  MSigDB enrichments for gene sets with altered centrality. (XLSX 14300 kb)
Genes (39): SP1, WDR93, VHL, ZBTB7A, NPAS2, RBPJ, RB1CC1, TBCD, TRIM8, SHPK, SAMHD1, RPL22L1, SARS2, TRIM62, RPS6KB2, NEK3, ZNF362, NDST1, TRIB2, TBC1D13, STOX1, POLR2A, ZFHX3, PABPC4, SYMPK, SLC25A15, POLR2H, OTUD7B, RLIM, PROSER1, TCERG1, SNRNP70, PTK2B, MTG1, SPAG9, TTLL5, NOP14, WIZ, KHSRP

Column: 13059_2019_1713_MOESM2_ESM.xlsx-Clo_DN-Unnamed_44
Caption: regulatory changes that are invisible to current analytical approaches. Thus, we generated healthy and T**2**  MSigDB enrichments for gene sets with altered centrality. (XLSX 14300 kb)
Genes (42): ZNF577, TTC23, PABPC4, SP1, RBPJ, SETMAR, PLEC, TAF8, SNRNP70, FYRD1, OSBPL7, WDR13, RLIM, PRKDC, TICAM1, SHPK, SCYL1, NME2, NADK, SPRED2, ZFHX3, ZFAND3, KLC4, RPL39, RNF144A, PTPA, ZBTB16, NOP14, TRIB2, TBCD, SLC25A16, UTP14A, PARP10, NET1, RB1CC1, SLC35D2, TRIM8, ZNF710, SLC25A19, ZNF384, SLC2A8, WIPF2

Column: 13059_2019_1713_MOESM2_ESM.xlsx-Clo_DN-Unnamed_45
Caption: regulatory changes that are invisible to current analytical approaches. Thus, we generated healthy and T**2**  MSigDB enrichments for gene sets with altered centrality. (XLSX 14300 kb)
Genes (39): RPIA, TFE3, WDR93, SHPK, SLC25A30, OPLAH, SLC25A19, U2AF2, PDCD11, SETMAR, SLC25A15, WIZ, SNRPA, OTUD7B, PDSS2, STOX1, ZNF664, RPS6KA4, TRIM62, TP53INP1, PRKDC, TMEM129, WIPF2, UBXN8, LTBR, PBX1, ULBP2, SPRED2, PTPA, ZBTB16, SMPDL3B, RNPEPL1, OCEL1, ZNF384, SPRY1, RB1CC1, RPS2, NEK3, TRIB2

Column: 13059_2019_1713_MOESM2_ESM.xlsx-Clo_DN-Unnamed_46
Caption: regulatory changes that are invisible to current analytical approaches. Thus, we generated healthy and T**2**  MSigDB enrichments for gene sets with altered centrality. (XLSX 14300 kb)
Genes (31): SAMHD1, DENND2B, TMEM201, PLEC, ORC1, NME2, SNRNP70, SPAG9, TAF1C, RPIA, VARS2, SLC35D2, PTK2B, SLC25A30, SYVN1, TRIM8, RPS6KA4, RBPJ, ZFHX3, RPL39, MAP2K3, TCERG1, PIGO, PBX1, SP1, TRIB2, WIPF2, ZBTB16, ZBTB7A, TICAM1, RPS6KB2

Column: 13059_2019_1713_MOESM2_ESM.xlsx-Clo_DN-Unnamed_47
Caption: regulatory changes that are invisible to current analytical approaches. Thus, we generated healthy and T**2**  MSigDB enrichments for gene sets with altered centrality. (XLSX 14300 kb)
Genes (27): POLR2A, SAMHD1, TMEM129, SMPDL3B, OPLAH, ZFAND3, SRCAP, TRIM62, PIP5K1C, TOMM40, TICAM1, TAF1D, SEC24B, U2AF2, POLR2H, PLEC, ZBTB16, RB1CC1, MAPK7, RLIM, TP53INP1, RPS2, RPS6KB2, RBPJ, SPRY1, STOX1, PCNX3

Column: 13059_2019_1713_MOESM2_ESM.xlsx-Clo_DN-Unnamed_48
Caption: regulatory changes that are invisible to current analytical approaches. Thus, we generated healthy and T**2**  MSigDB enrichments for gene sets with altered centrality. (XLSX 14300 kb)
Genes (28): SAMHD1, TRIM8, ZFHX3, PPRC1, TCERG1, SNRPA, SYMPK, TOMM40L, ORC1, SARS2, UBXN8, SYVN1, RNF144A, TRIM62, UTP14A, PIGO, PTPA, RNPEPL1, POLR2A, TMEM223, TAF8, SULT1A1, MBD6, TMEM201, STOX1, ZNF362, SLC25A16, TP53INP1

Column: 13059_2019_1713_MOESM2_ESM.xlsx-Clo_DN-Unnamed_49
Caption: regulatory changes that are invisible to current analytical approaches. Thus, we generated healthy and T**2**  MSigDB enrichments for gene sets with altered centrality. (XLSX 14300 kb)
Genes (25): SETMAR, PTDSS2, U2AF2, TRIM8, ZNF710, TCERG1, USP42, PPRC1, ZNF362, TRIM62, TMEM129, TICAM1, TFE3, TOMM40, PIP5K1C, PRKDC, TRIB2, SLC25A30, MCM7, SHPK, RPS2, ZC3H7B, SEMA4B, SBF1, POLD1

Column: 13059_2019_1713_MOESM2_ESM.xlsx-Clo_DN-Unnamed_50
Caption: regulatory changes that are invisible to current analytical approaches. Thus, we generated healthy and T**2**  MSigDB enrichments for gene sets with altered centrality. (XLSX 14300 kb)
Genes (27): TRIB2, ZNF524, TTLL12, PTPA, SMPDL3B, TP53INP1, ZNF326, VARS2, RPS6KA4, PORCN, SEMA4G, TOMM40, RBPJ, SCYL1, SLC25A15, SLC35E1, ZNF384, TCF19, RANBP10, MCU, TRIM8, RPL39, PTK2B, ZNF768, VHL, TICAM1, TOMM40L

Column: 13059_2019_1713_MOESM2_ESM.xlsx-Clo_DN-Unnamed_51
Caption: regulatory changes that are invisible to current analytical approaches. Thus, we generated healthy and T**2**  MSigDB enrichments for gene sets with altered centrality. (XLSX 14300 kb)
Genes (22): RAPGEF1, WIZ, TP53INP1, RPS2, SLC25A16, TLNRD1, SYVN1, SHPK, RPS6KA4, SHKBP1, ZBTB16, SP1, TFE3, U2AF2, ZNF598, SETMAR, ZNF664, PRKDC, RNPEPL1, ZSCAN5A, UBXN8, TXNRD2

Column: 13059_2019_1713_MOESM2_ESM.xlsx-Clo_DN-Unnamed_52
Caption: regulatory changes that are invisible to current analytical approaches. Thus, we generated healthy and T**2**  MSigDB enrichments for gene sets with altered centrality. (XLSX 14300 kb)
Genes (19): RPL39, RB1CC1, ZBTB7A, PTK2B, RPS6KB2, SHPK, ZNF768, TRIM62, PTDSS2, SLC25A19, SLC4A2, SPRED2, TMEM129, SMPDL3B, RPUSD1, ZBTB16, VHL, MRI1, VARS2

Column: 13059_2019_1713_MOESM2_ESM.xlsx-Clo_DN-Unnamed_53
Caption: regulatory changes that are invisible to current analytical approaches. Thus, we generated healthy and T**2**  MSigDB enrichments for gene sets with altered centrality. (XLSX 14300 kb)
Genes (16): RBPJ, ZBTB16, SP1, SYVN1, SCRIB, RLIM, ZFHX3, TRIM8, MTR, SAMHD1, RASL11A, SARS2, SPAG9, UBXN8, SLC25A30, VHL

Column: 13059_2019_1713_MOESM2_ESM.xlsx-Clo_DN-Unnamed_54
Caption: regulatory changes that are invisible to current analytical approaches. Thus, we generated healthy and T**2**  MSigDB enrichments for gene sets with altered centrality. (XLSX 14300 kb)
Genes (16): U2AF2, SPAG9, RPL22L1, USP42, SCYL1, ZMIZ2, RLIM, ZBTB7A, NACC1, RPS6KA4, TBCD, SARS2, SEMA4G, SLC35D2, SPRED2, SULT1A1

Column: 13059_2019_1713_MOESM2_ESM.xlsx-Clo_DN-Unnamed_55
Caption: regulatory changes that are invisible to current analytical approaches. Thus, we generated healthy and T**2**  MSigDB enrichments for gene sets with altered centrality. (XLSX 14300 kb)
Genes (15): WIPI2, VHL, RPS6KB2, SH3BP5L, SYVN1, SPRED2, SMPDL3B, ZFHX3, ZNF384, SCAF1, SHKBP1, SHPK, TCERG1, SNRNP70, NCAPD2

Column: 13059_2019_1713_MOESM2_ESM.xlsx-Clo_DN-Unnamed_56
Caption: regulatory changes that are invisible to current analytical approaches. Thus, we generated healthy and T**2**  MSigDB enrichments for gene sets with altered centrality. (XLSX 14300 kb)
Genes (13): SPAG9, SETD1B, TCF19, SRCAP, TRIB2, SULT1A1, SPTY2D1, SHKBP1, ZMIZ2, SNRPA, ZBTB16, SARS2, NCOA2

Column: 13059_2019_1713_MOESM2_ESM.xlsx-Clo_DN-Unnamed_57
Caption: regulatory changes that are invisible to current analytical approaches. Thus, we generated healthy and T**2**  MSigDB enrichments for gene sets with altered centrality. (XLSX 14300 kb)
Genes (12): SLC39A7, SPRED2, SCYL1, TTLL12, SPSB3, STIM1, NET1, TICAM1, ZFHX3, SNRNP70, TMEM201, ZNF384

Column: 13059_2019_1713_MOESM2_ESM.xlsx-Clo_DN-Unnamed_58
Caption: regulatory changes that are invisible to current analytical approaches. Thus, we generated healthy and T**2**  MSigDB enrichments for gene sets with altered centrality. (XLSX 14300 kb)
Genes (13): TRIB2, SPRY1, VARS2, ZMIZ2, SRCAP, SLC4A2, TMEM134, SHPK, SNRPA, SYVN1, ZNF444, TTLL5, NOL6

Column: 13059_2019_1713_MOESM2_ESM.xlsx-Clo_DN-Unnamed_59
Caption: regulatory changes that are invisible to current analytical approaches. Thus, we generated healthy and T**2**  MSigDB enrichments for gene sets with altered centrality. (XLSX 14300 kb)
Genes (12): ITPRID2, TCERG1, TBC1D13, ZNF384, TAF1D, TRIB2, USP42, SRCAP, VARS2, SP1, ZNF710, ORC1

Column: 13059_2019_1713_MOESM2_ESM.xlsx-Clo_DN-Unnamed_60
Caption: regulatory changes that are invisible to current analytical approaches. Thus, we generated healthy and T**2**  MSigDB enrichments for gene sets with altered centrality. (XLSX 14300 kb)
Genes (10): TRIM8, OTUD7B, ZBTB16, DENND2B, SPAG9, ZSCAN5A, TTLL12, TICAM1, U2AF2, TAF8

Column: 13059_2019_1713_MOESM2_ESM.xlsx-Clo_DN-Unnamed_61
Caption: regulatory changes that are invisible to current analytical approaches. Thus, we generated healthy and T**2**  MSigDB enrichments for gene sets with altered centrality. (XLSX 14300 kb)
Genes (8): PABPC4, TCERG1, TRIB2, GFUS, SPRED2, STIM1, UTP14A, TTLL5

Column: 13059_2019_1713_MOESM2_ESM.xlsx-Clo_DN-Unnamed_62
Caption: regulatory changes that are invisible to current analytical approaches. Thus, we generated healthy and T**2**  MSigDB enrichments for gene sets with altered centrality. (XLSX 14300 kb)
Genes (8): PLEC, VARS2, ZC3H7B, U2AF2, STX5, ZBTB16, DENND2B, TCF19

Column: 13059_2019_1713_MOESM2_ESM.xlsx-Clo_DN-Unnamed_63
Caption: regulatory changes that are invisible to current analytical approaches. Thus, we generated healthy and T**2**  MSigDB enrichments for gene sets with altered centrality. (XLSX 14300 kb)
Genes (6): POLR2A, STX5, ZFHX3, ZNF326, VHL, TOMM40

Column: 13059_2019_1713_MOESM2_ESM.xlsx-Clo_DN-Unnamed_64
Caption: regulatory changes that are invisible to current analytical approaches. Thus, we generated healthy and T**2**  MSigDB enrichments for gene sets with altered centrality. (XLSX 14300 kb)
Genes (6): ZNF664, TFE3, ZBTB7A, TRIB2, POLR2H, ZNF598

Column: 13059_2019_1713_MOESM2_ESM.xlsx-Clo_DN-Unnamed_65
Caption: regulatory changes that are invisible to current analytical approaches. Thus, we generated healthy and T**2**  MSigDB enrichments for gene sets with altered centrality. (XLSX 14300 kb)
Genes (7): POLR3H, U2AF2, ZFAND3, ZFHX3, TP53I11, ZNF710, ZNF768

Column: 13059_2019_1713_MOESM2_ESM.xlsx-Clo_DN-Unnamed_66
Caption: regulatory changes that are invisible to current analytical approaches. Thus, we generated healthy and T**2**  MSigDB enrichments for gene sets with altered centrality. (XLSX 14300 kb)
Genes (5): TRIB2, PPRC1, ZFHX3, ZNF326, WIPF2

Column: 13059_2019_1713_MOESM2_ESM.xlsx-Betw_UP-Unnamed_9
Caption: regulatory changes that are invisible to current analytical approaches. Thus, we generated healthy and T**2**  MSigDB enrichments for gene sets with altered centrality. (XLSX 14300 kb)
Genes (184): NXPH3, JAM3, CELF6, ABHD10, PEX14, FBLN7, POLR2E, RUNX1T1, TAF9, LDB2, SNAI2, TRAPPC5, ZNF414, CITED4, ABCA2, RGMA, EZH2, SUSD4, CALR, ZFR2, DDX54, TRIM7, SF3B4, RHOD, ZNF81, EID2B, ASCL1, RPL26, NME2, BCL2L14, HEY1, AMPD2, MRPL14, SGK3, NPAS3, RPS21, SNTB1, EAPP, POMC, DLL4, NUP93, C3orf80, DDX1, SLC61A1, ATP6V0E1, NR0B1, TBL1X, POLR2I, PSMB5, HAS3, LARP1, PHB2, RPL35, PRDM1, SSBP3, PSME1, MOB4, TRIM6, CPLX1, GBP4, TSHZ1, SLIRP, PSMC2, GET3, NDUFB11, DDX19B, EXOSC7, SLIT3, CNGA3, CREB3, NANOS1, TMEM130, CBX2, DAZAP2, RPS14, TMSB4X, HYAL2, C1QBP, GMNN, PPP4C, MAPRE3, MED19, ZNF385A, TCEAL1, SYT11, MORN4, TCF7, HK2, TCF24, HGF, VWC2L, AEBP1, ATP5ME, APOE, HNF4G, TIMM13, DBP, DUSP26, YBX1, PFN1, POU2F3, RIPPLY2, GEM, AGR2, CCNQ, ZFP36L2, USP2, KCNMA1, SLC7A7, RAB26, C1QL1, NKX2-2, MYG1, TMC4, NCK2, MYT1, ACTC1, PPP1CA, TEAD3, HSPA9, VEGFB, CAND2, MAPK12, RORB, URM1, CCBE1, TSPYL2, CD72, INS, ZNF416, CLPP, RPL31, BEX1, CTSH, CDCA7L, CREB3L1, C8A, NFASC, TCEAL2, VWA5B2, BDKRB1, CDK5R2, PRKG1, ATP5F1D, SLC2A3, APBA1, RPL11, MTRFR, ARHGAP22, FZD8, VARS1, ELOB, TNFSF13, PHF1, RPL4, PAPPA, CIB1, KIF1C, HSF4, PHGDH, COL1A1, PIN1, EIF5A, LTBP1, F2R, PSMD4, HCN2, HAX1, EYA2, GDF15, RHCG, RPS6KA5, CELF4, CAV1, IRX2, SERINC1, BAIAP2L2, FOXP2, SERPINE2, FBXL15, ZCCHC18, CELF3, EGF, PCBP3

Column: 13059_2019_1713_MOESM2_ESM.xlsx-Betw_UP-Unnamed_10
Caption: regulatory changes that are invisible to current analytical approaches. Thus, we generated healthy and T**2**  MSigDB enrichments for gene sets with altered centrality. (XLSX 14300 kb)
Genes (183): INS, TNFSF13, DLL4, CPLX1, RPL11, URM1, MRPL14, APOE, NCK2, VWC2L, HK2, EYA2, MYG1, TEAD3, CBX2, BDKRB1, SNTB1, ZNF81, NFASC, C1QL1, MED19, GEM, C3orf80, HSF4, NANOS1, KIF1C, HAS3, BCL2L14, CLPP, PSMC2, PFN1, USP2, KCNMA1, CALR, RHOD, SLC7A7, SSBP3, FBLN7, TRIM7, CELF4, APBA1, ATP5ME, EIF5A, CDK5R2, NUP93, POU2F3, C1QBP, SYT11, VWA5B2, GDF15, EGF, TCEAL2, HCN2, MORN4, PSMB5, ZNF385A, ELOB, JAM3, TMC4, ZFR2, CAV1, AEBP1, AGR2, PPP4C, RPL35, HEY1, CREB3L1, RUNX1T1, NR0B1, RGMA, SERPINE2, RPL26, ABHD10, CTSH, TRAPPC5, TMEM130, ASCL1, IRX2, RAB26, CIB1, RORB, GMNN, PHB2, TIMM13, ZCCHC18, MAPK12, RPL4, SLIT3, EID2B, NKX2-2, SNAI2, TCF24, CCBE1, PHF1, DDX54, HYAL2, HGF, RPS6KA5, C8A, ATP5F1D, VARS1, CELF3, EXOSC7, BAIAP2L2, CCNQ, LDB2, RHCG, DAZAP2, RPS14, HSPA9, GBP4, DBP, PCBP3, PRDM1, TSPYL2, CDCA7L, MTRFR, ARHGAP22, LTBP1, DDX19B, TAF9, PHGDH, CAND2, NXPH3, SLIRP, MAPRE3, ATP6V0E1, CNGA3, YBX1, PAPPA, FZD8, FOXP2, PSMD4, TCF7, TCEAL1, NME2, POLR2E, PIN1, EZH2, TBL1X, ACTC1, F2R, RIPPLY2, RPL31, POLR2I, PEX14, FBXL15, SUSD4, SERINC1, AMPD2, ZFP36L2, VEGFB, CD72, GET3, CREB3, CITED4, NDUFB11, LARP1, EAPP, MYT1, POMC, PRKG1, RPS21, CELF6, ZNF414, MOB4, HNF4G, SLC2A3, TMSB4X, ZNF416, BEX1, SF3B4, SLC61A1, COL1A1, TSHZ1, HAX1, DDX1, PSME1, PPP1CA, TRIM6, NPAS3, DUSP26, SGK3
